Paper: PMC11550750
Gene lists read by software from the paper's tables and supplementary files (Rummagene). Names were converted to human gene symbols, whatever the organism studied; row order is not kept.

Column: mmc2.pdf-3-CCNB1
Genes (20): BUB1 BUB1B CCNA2 CCNB2 CDC6 CDK1 FOXM1 KNL1 MAD2L1 MCM2 MCM3 MCM4 MCM6 NUF2 PCNA RFC4 RFC5 SMC1A TRIP13 TTK
